Gene lists read by software from the paper's tables and supplementary files (Rummagene). Names were converted to human gene symbols, whatever the organism studied; row order is not kept.

Genes (16): ARHGDIA, EMP2, ACTN4, AVIL, COQ2, ANLN, DLC1, COQ6, DGKE, CRB2, ARHGAP24, CDK20, FAT1, CD2AP, CUBN, ANKFY1
Column: mmc2.pdf-3-Known_SRNS_Gene

Genes (24): KANK1, GON7, NPHS1, KANK2, MYO1E, NUP107, KIRREL1, NUP85, ITSN2, MAGI2, ITGB4, NUP205, NUP93, MYH9, NPHS2, NUP133, KANK4, LAMB2, INF2, ITSN1, OSGEP, LMX1B, ITGA3, LAGE3
Column: mmc2.pdf-4-GAPVD1

Genes (15): SCARB2, TPRKB, YRDC, PLCE1, TP53RK, WDR4, WT1, XPO5, SGPL1, SMARCAL1, PTPRO, TRPC6, TNS2, WDR73, PDSS2
Column: mmc2.pdf-5-PAX2

Genes (21): IGSF22, DNM2, ARSD, AKAP7, CCDC125, CLCA4, DOCK11, DACH2, EPHA3, CELSR1, ARFGAP3, ITGB8, KIRREL1, EPHB2, HEATR4, HSDL1, COP1, BSN, BIN3, HTR1D, ECPAS
Column: mmc2.pdf-17-Gene

Genes (27): PLXNB3, PTH2R, STRN, RPS6KA6, LMLN, XPNPEP2, PLEC, MPDZ, MFN2, PCDH19, KLHL34, TBC1D8B, SNX29, PTTG1IP, LAMA3, SKIL, PPFIA1, SYT2, PLA2G7, P2RX4, KLHL17, KCNH3, PRDM16, PHKA2, RASA4B, TLN1, MYO1C
Column: mmc2.pdf-18-Unnamed_0; mmc2.pdf-19-Unnamed_0

Genes (10): LRP1, SIGLEC1, ANKIB1, RELN, POLR2A, STRN, SYTL5, PHF6, LMLN, KCNH3
Column: mmc2.pdf-20-Gene

Genes (13): ITSN1, TNS2, LAMA5, PRDM15, AVIL, TBC1D8B, KIRREL1, GAPVD1, OSGEP, TPRKB, DAAM2, NOS1AP, CDK20
Column: mmc2.pdf-24-Gene

Paper: PMC11582537
